Gene lists read by software from the paper's tables and supplementary files (Rummagene). Names were converted to human gene symbols, whatever the organism studied; row order is not kept.

Genes (7): ACTN2, MEF2A, MEF2C, MYH11, MYH8, MYL3, MYL4
Column: 41467_2023_44001_MOESM4_ESM.xlsx-Fig_3-f
Caption: and represent significant using two-tailed student’s t test. Exact P values are listed in **Source Data**  Source data

Genes (5): COL11A1, COL3A1, COL6A3, FBN1, FLNA
Column: 41467_2023_44001_MOESM4_ESM.xlsx-Fig_3-g
Caption: and represent significant using two-tailed student’s t test. Exact P values are listed in **Source Data**  Source data

Genes (14): GPI, HK1, HK2, LDHA, PDHA1, PDK4, PDP1, PGAM1, PGK1, PGM1, PKM, SLC2A11, SLC2A12, SLC2A13
Column: 41467_2023_44001_MOESM4_ESM.xlsx-Fig_4-h
Caption: and represent significant using two-tailed student’s t test. Exact P values are listed in **Source Data**  Source data

Genes (8): COL3A1, COL5A2, MYH2, MYH3, MYMK, MYOG, NANOG, POU5F1
Column: 41467_2023_44001_MOESM4_ESM.xlsx-Fig_5-e
Caption: and represent significant using two-tailed student’s t test. Exact P values are listed in **Source Data**  Source data

Genes (5): MYH1, MYH2, MYH3, MYMK, MYOG
Column: 41467_2023_44001_MOESM4_ESM.xlsx-Fig_S2-f
Caption: and represent significant using two-tailed student’s t test. Exact P values are listed in **Source Data**  Source data

Genes (6): EOMES, NANOG, PAX6, POU5F1, SOX2, TBXT
Column: 41467_2023_44001_MOESM4_ESM.xlsx-Fig_S4-b
Caption: and represent significant using two-tailed student’s t test. Exact P values are listed in **Source Data**  Source data

Genes (12): CDH5, MSGN1, MYH11, MYH3, MYOD1, MYOG, NANOG, PAX7, PECAM1, POU5F1, TBXT, THY1
Column: 41467_2023_44001_MOESM4_ESM.xlsx-Fig_S6-Unnamed_1
Caption: and represent significant using two-tailed student’s t test. Exact P values are listed in **Source Data**  Source data

Paper: PMC10710416
